Paper: PMC6100111
Source: Rummagene, which extracts columns of genes from supplementary tables. Genes are given as human symbols even where the study used another organism, and not in the table's order.

Column: IJC-143-1335-s001.docx-0-Manufacturer_s_name; IJC-143-1335-s001.docx-2-Unnamed_0; IJC-143-1335-s001.docx-3-Unnamed_0; IJC-143-1335-s001.docx-4-Unnamed_0
Caption: Supplementary Tables  Click here for additional data file
Genes (15): CCL2, CCL7, CSF2, CSF3, CXCL10, EGF, FGF2, IL10, IL13, IL2, IL4, IL5, IL6, IL7, VEGFA

Column: IJC-143-1335-s001.docx-5-Unnamed_0; IJC-143-1335-s001.docx-6-Unnamed_0; IJC-143-1335-s001.docx-7-; IJC-143-1335-s001.docx-8-; IJC-143-1335-s001.docx-9-MM_3; and 1 more
Caption: Supplementary Tables  Click here for additional data file
Genes (15): CCL2, CCL7, CSF2, CSF3, CXCL8, EGF, FGF2, IL10, IL13, IL2, IL4, IL5, IL6, IL7, VEGFA
